Paper: PMC11626509
Gene lists read by software from the paper's tables and supplementary files (Rummagene). Names were converted to human gene symbols, whatever the organism studied; row order is not kept.

Column: crc-24-0348_supplementary_dataset_s1_suppsd1.xlsx-Notes-Gene
Genes (5): CIC DUX4 FOXO4 LEUTX NUTM1
